Paper: PMC10689479 (part 2 of 2)
Gene lists read by software from the paper's tables and supplementary files (Rummagene). Names were converted to human gene symbols, whatever the organism studied; row order is not kept.

Column: 41467_2023_43724_MOESM10_ESM.xlsx-Fig_7b-RNA-seq_log2_fold_change_distribution_of_genes_downregulated_in_PHF3_KO_DIDO_Full_KO
Caption: Source Data
Genes (277): SLC6A8 HHIP PFKP IDI1 HCN4 CHAC1 GLS2 SLC16A9 TMEM47 ZNF280C LAS1L FLT1 FAM219A DHTKD1 MSRB2 MDK CA2 TSPAN7 CILP2 RBPMS LRFN5 ALPK2 ZNF438 ACADVL SHISAL1 RPP25 EIF4G3 TAF9B GTF3A CORO2B PEX39 MT-CO3 PRICKLE3 DOCK11 PRRT2 NPY1R PAQR5 TIMP3 SPATA13 RAPGEF3 SULF1 CD302 SLC25A35 CTH LGALS3BP ZNF462 P2RX2 POPDC1 SLC7A5 PRAF2 NR4A2 GDF7 LGI2 ASS1 ARHGEF6 ZNF711 SH2D4A GAL MTHFD1L NEBL FMN2 FIBIN RNF6 PRSS12 LINGO1 MT-ATP8 CERS1 F8A1 ERO1A DDR2 SLITRK3 TLCD1 MARVELD2 G0S2 INSIG1 ELFN1 DECR1 SNX24 MSN RRAS SERINC2 ALDH1L2 PPM1M LGR5 FLNA TAX1BP3 SVEP1 DET1 ASNS ARMCX2 EIF4E3 DIAPH2 CREB3L1 BCHE NEXN MID1IP1 SLC25A6 TSC22D3 TMEM255A DDIT4 APEX2 CAMTA2 MT-ATP6 PIR MAP1B PDIA2 MED31 GP1BB CXCL12 RASSF5 CREM SPARC MAGEB2 NHSL1 ECEL1 GAB2 GLYCTK RUNX1T1 SYTL5 IKBKE SERPINF1 TRAF5 DTX1 ATF3 CCND2 PHYH PDHA1 TRNP1 PRPS2 MT-CO2 OSTN NKAIN1 KLHL13 ME1 AKAP12 H2AC8 DCAKD TMEFF2 PITPNM2 CCND1 MT-ND6 S100A11 MASTL PPP2R2C SLC24A1 PLAC1 CHRNA3 SHISA2 DPYSL3 MMP16 PLPPR4 CAPN12 SHISA8 HMCN1 FBXL4 SYT2 MORF4L2 UXT ANKRD30BL VCF2 PNPLA4 SLC7A11 SCN2B H2BC8 LUM PSAT1 HDAC6 NIBAN1 HBA1 CAMK1 DIAPH3 SLC16A14 EMILIN2 MRC2 H1-3 TCEAL9 EIF3C SCARA3 MBTPS2 NEFL SELENON SKA3 PLA2G7 NCAM2 LRRTM2 FAM131B SMS SLC7A3 GSDME ZNF597 GPR50 ZBED3 NGEF NR4A3 IGLON5 CRABP2 PNPLA3 GSPT2 FIBCD1 FSCN1 ARMCX5 ZNF804A ZCCHC12 NFE2L3 RGS2 LRRC75B TBX18 KCNA2 FMR1 GBX1 NPY5R BCL6B BCAT1 LIMD2 TMEM100 MMP2 NDRG4 PJA1 TBX1 SCARA5 TCEAL8 ARPIN FBXL16 TCEAL7 MICU2 C1QL4 ARHGEF9 IGF2 PLPPR3 FAM216A TNC GYG2 RAB26 LDOC1 CRLF1 FGD1 HSPB8 TLCD3A MOXD1 SPOCK3 ZDHHC22 PDZD11 PAPSS2 ZNF469 NEFM GFRA3 ODAD2 RASL10B IGFLR1 GLA NID1 BEX4 TMEM132E BRINP3 RAB18 BEX3 ELFN2 XPO4 TCEAL4 RAB9A HSPA6 B3GAT1 CALHM5 NR4A1 SVIL COCH DPP4 CLU SLC7A1 IDH2 POLA1 EYA1 FBLN5 ELOVL2 CNPY1 PROCA1 TIMP1

Column: 41467_2023_43724_MOESM4_ESM.xlsx-proteinGroups-Gene_names
Caption: and PHF3 by co-immunoprecipitation (co-IP) followed by mass spectrometry (Fig. 2 and Supplementary Data **1**)  Supplementary Data 1
Genes (1250): KRT31 ANKFY1 TUBB4A POLDIP3 POLR2E KRT13 ANP32A MCM6 RPLP2 NUP50 SF3A1 ALKBH5 SF3B4 PSMC6 CCT6A PPP1R10 HNRNPD LTBP1 RPL12 H3C1 GTF2B PARP1 SREK1 RRBP1 TPI1 SUPT4H1 ATP5PO PRKDC SUCLG1 SLC3A2 PDIA3 PSMC3 PRKCSH COPZ1 SNRNP27 FOXP4 HMGN5 XRCC1 TXN2 GET4 DNAJC8 TMED9 HP1BP3 KRT5 XPO7 RANBP1 BAG2 NDUFA8 UBL4A ADAR SF1 WDHD1 DNAJC9 ZNF207 HMOX2 SUPT5H ACTB CDK9 UQCRB SCAMP1 DSG2 SAE1 DEK CDC73 WDR82 RPS18 HSPA5 RBM39 PPIL3 EIF3L IPO5 PPP4R3A KRT1 SPINDOC FLII RPL35A PSMA3 G3BP1 DDX47 PFKP TAF4 MRPS9 NUP93 VCP SLURP1 ALG13 MTRFR ARL6IP4 RAB7A CKB MAZ ZNF784 COX7A2 RCN2 RNF2 MRPS7 C19orf47 NRK GFPT1 YY1 KRT4 VAT1 SKA1 PDHB RPL7 CHERP CYB5A KLC2 ODR4 SGTA DIDO1 CBX3 MBD1 HSPB1 MACROH2A1 BSG AP3S1 PPM1A MRPL58 COPA SEC61B CDC37 SRSF1 SYNCRIP SNRPD3 CCAR1 HSPA4L ATP5PB PSMB3 RPS23 TNRC6B SRPK1 ATP5PD HOMER1 LEO1 USP15 TUBA1C CCT7 RAB21 ZBTB9 SFPQ PIP SLC39A7 CAMK2D BZW2 PARK7 COPRS EIF3D KCTD2 RAB2A EWSR1 BTF3 GPATCH4 STEEP1 ELOB KPRP HSP90AA1 TAB2 BANF1 PRMT1 PSMD14 SAMHD1 NKAPD1 TAGLN2 DNAJC7 SMC3 CEPT1 USP28 DDX1 TUBB6 BUD13 RSBN1L RBMX2 DDX6 SKIC8 SSR4 APOBEC3C SRRM2 YWHAH EFTUD2 MTAP OTUD4 YBX1 HMGA1 TXN GTF2I LRPPRC STX12 TUBB4B EXOC7 PCNA YWHAQ H1-10 HNRNPA3 RBX1 SLC39A10 EIF4B CSRP2 PPP2R1A NOC4L RSRC1 ACAP2 P3H1 CBS PSMD12 H3-7 HAX1 TXNL1 LBR LSM14B PTS RAB1A SBSN FBXO21 ELOF1 SMR3B MAPK1IP1L CAND1 HDX RNASE7 PCMT1 ENO1 H3-4 FBLL1 COA4 EXOSC4 ATP5MG SERPINH1 DSG1 AP3D1 CLCC1 CWC22 MIF NAPA CTPS1 TF ATP1B3 RPL36 BZW1 PHF5A UQCRH CLASP2 MCM2 POLR2I DHX40 EIF4A3 SNAP29 CBR1 CDC5L PFN1 NOLC1 CTNNA1 TFAM CSTF2 SNRPC SLC39A6 NSDHL CTR9 STXBP3 GNL3 CCDC152 ZC3HAV1L EIF5B CCAR2 RTN3 EIF4EBP1 PIN4 MCM7 RNF40 SART1 PPP6C MTDH UBE2O SNRNP70 GEMIN5 FAM76B SNRPA1 SSR3 PA2G4 RPL8 RFC3 EPB41L3 RPS8 COPG1 CALR ELAVL1 PPIG HNRNPA0 RPL28 PRDX6 U2SURP PAXBP1 RPS27L DDX41 RTRAF EIF2B3 SLC25A3 LTV1 SF3B5 IWS1 ELOA CACYBP MSH2 HNRNPA2B1 ZNF579 AKAP8L MXRA7 HNRNPU SNRPA DDX56 PYGL PRMT5 LUC7L TCP1 RUVBL1 PSMA5 SDHA SGPL1 FANCI APEX1 IGF2BP1 FLG2 APMAP GYG1 FBL TM9SF3 MFAP1 MACROH2A2 CWF19L2 DYNLL2 FAU SFN HSPA4 GNL3L ZNF281 PPP4R2 SUPT16H MLEC SEL1L SPIN1 SNW1 NUCLEOLIN PRRC2A PTBP1 CRKL ARHGAP29 RHOA H2BC12 CBX1 COPS3 PDIA6 VAMP7 ESYT1 ALDOA CCDC47 SLIRP RPLP1 COMT LDHA RPS15 TRIM21 SERF2 FAM76A TOX4 GTF2F1 RPS3 TBC1D4 POLDIP2 HPRT1 AFDN COX4I1 SRSF11 CKAP4 SLITRK5 PPP4C RPL5 GPN1 GLUL MOB2 JUP PUF60 S100A9 GTF3C3 PRPF6 ASPH PCBP1 STMN2 HDGF RPL29 RBM17 CBX4 CEP170 CDK5 AFG2A KRT10 NONO ESYT2 KPNA2 TMPO EDF1 NME1 PNP SRRT KHDRBS1 CHD4 RAB18 CNN3 DHX15 ZNF638 RPL10 ATP5IF1 CPSF7 TMED2 RBM8A SKP1 PSMB1 TRMT1L EIF2B2 TNPO1 RANBP2 SLC4A1AP TOP2A BRD9 SNRPE RALA SUPT6H EMD KIF5B ZNF768 PTPN21 DHX36 CRIPT EPRS1 YTHDF2 SDHB TUBB SPTLC1 NCAM1 PSMD3 NELFE SEC22B RP9 TPD52 AMOT EXOC4 ENY2 RPL18 P4HB RPN2 SRP72 ILF3 FLG GIGYF2 RPL18A HLTF HSD17B4 RAN TNPO3 PSMD8 YARS1 RPL38 S100A8 EIF3G SCAF8 CHCHD4 BAZ1B UPF3B CAPZB DARS1 RPL32 LMAN1 C1orf35 CFL1 SARNP RPL34 COPG2 CCT5 SF3B1 COPS7A SRP68 PFKFB3 RPS29 COA5 WARS1 CDC42 PPIA MARCKS H1-3 RTCB TRMT10C SLU7 EEF1B2 POLR2A UNC45A CSE1L AHCY TOP1 GANAB PPP2CA NDUFAF4 NACA EIF3A YWHAG NDUFS2 FARSA RPL22 CNP GAPDH HOOK1 FANCD2 RPS11 CHCHD1 RRP1 POLR2D LGALS1 SREK1IP1 PPM1G UCHL1 DDX46 CLPX NDUFA5 USP7 EXOC6 RAB14 EIF3H ZMAT2 SCARB2 IDH3B SCD SLC38A2 PSMA1 PPP1CB HMGN1 VPS16 ZCCHC17 GPI VDAC1 RIOK1 RPRD1B SELENOI TAF2 BAG5 PRPF31 FAM3C PSMB5 EIF3K ZNF706 DDRGK1 DCTN2 TM9SF4 RPL22L1 EXOC5 POLR2B ADNP PPT1 CSNK2A2 STX4 UMPS HAT1 FAM32A MECP2 CAMSAP3 ROCK1 KRT18 RTN4 BCLAF1 ACTR1B NDUFAF2 TUBB8 VARS1 PSMD11 CP NUP62 MTA2 PYCR1 AIMP1 SUB1 HNRNPAB MAGED1 YLPM1 HUWE1 RBM10 CTTN HNRNPF RIOX2 KRT9 EEF2 PHF3 EIF3B CCT6B TIMM50 CIRBP CALML5 SLC1A5 GPATCH1 RPS4X SRSF3 ALDH3A2 TK1 H2BC11 LRCH2 EIF2S2 GYS1 MTREX MYH9 SMARCA1 CCDC124 AAMDC DOCK7 ANP32E COIL IARS1 NCAPH CGNL1 ARCN1 AIFM1 HADHB POLR2C XRCC5 PAF1 RFC1 RSRC2 VTI1B LIG3 KPNB1 KPNA4 SLC25A6 PINX1 MKNK1 HNRNPL TTN RPS9 EXOC2 PRDX2 SPIN3 DYNLL1 FKBP3 HNRNPK GLMN ERGIC3 ZC3H15 NSF C5orf24 TFG POLR2H PSIP1 HNRNPM GPATCH8 NELFA MANF PRPF8 RIMOC1 PCNP RPL36AL DHX38 POLR2L BCAP31 MAP7 SART3 LAMP1 RPS20 DRG1 EIF5 SF3A3 CDSN CCNT2 ZC3H4 PSMB6 CACTIN PHGDH SYMPK RPS24 TIPRL SMC4 TRAP1 MORF4L2 DNAJA2 MRPS18B RARS1 TFRC LETM1 DIAPH3 NELFB NAMPT BCAS2 PSMD4 PSMA6 HDGFL2 H1-2 CCT3 IRS4 CUL2 DACH1 PFKFB2 LSM14A GPS1 SLC16A1 AGPS PRDX4 PRPF19 TAB3 DHX9 TUT7 ADH5 KRT17 ARGLU1 TMX1 PLS3 POLR1D MCM4 TCEAL1 KIF11 FGG RPS12 HAGH CLNS1A ALDOC TXNDC12 RAB5C AHSA1 PRPF40A EIF4H ATP2A2 SNRPD1 VAPA RUVBL2 SPAG9 C19orf53 SUGT1 CENPE DHX8 ALDH1B1 DSP PPP2CB EPS15L1 RPL4 HADHA RBM25 HTATSF1 MATR3 XPO5 RPL7A CPT2 YWHAB PPM1B CAPZA1 DYNC2I1 MTPN STMN1 CADM1 KPNA1 HMGB2 CAP1 PDCD5 EIF3I GART ALYREF FAF2 API5 DNAJA1 HSD17B12 LRRFIP1 SNRPF TMED10 GAR1 CUL3 PSMD2 CSTB ZW10 PSMD10 XRCC6 POLR2G SF3B3 RBM14 PDS5A PSMD13 XPO1 HDGFL3 TTC1 TMOD3 RANGAP1 DYNC1H1 TIMM44 HSPH1 OBI1 PRP4K RPS27A FUS AGL NAP1L4 PSMC5 CD2BP2 GTF3C1 MYBBP1A POLB RPS2 SCAF11 POLR2F HSPA8 KRT14 HCFC1 HDAC1 GRN RCC1 CHTOP CANX PPIL4 RPL35 RBM6 ZBTB24 TKT HSP90AB1 EIF2B4 MSH3 HIRIP3 NOTCH2 ABLIM1 TAF15 LRRC47 SF3A2 EIF2S1 RPL14 LMO7 PGM3 RCN1 RPL6 EIF2B5 RAB10 KRT6B HSPA9 HNRNPDL PDAP1 HSP90B1 IPO9 LYAR HACD3 CA2 EIF3M RBM26 UBAP2L CASP14 RPA3 CCDC97 E2F7 DNAJC10 LY6D MESD HMGN2 YWHAE ZMPSTE24 TUFM SCFD1 PSMC2 EPB41 AZGP1 RPS15A PDIA4 LUC7L3 IMPDH2 KCTD17 SLC25A20 ELP1 MRPS26 TBC1D10B SERBP1 NUDT21 PLRG1 DNAJA3 TACC3 NUP205 SEC63 CPSF6 PSMD1 TECR ELOC ACTR1A H2BC26 RBIS CHD1 PKM SEC23IP HDAC2 HSPD1 DDX42 EIF3E KCTD5 PGK1 NT5C2 RFC5 COPB2 IQGAP1 CIP2A AHCTF1 OAT CCT4 RBM27 CCNT1 LMAN2 RPS25 RBBP7 FIP1L1 CDC45 KHSRP SNRPD2 PFN2 SMNDC1 PRDX3 DNAJB6 SRPRB RPS16 ACE2 CYB5R3 SF3B6 S100A7 H1-4 TCOF1 PYCR2 ABCF2 ERH KPNA3 TAF8 RPL24 LSM4 RPL30 MAP1B NSMCE3 HNRNPC PPA1 CIRSR KRT2 NASP OPA1 LARP1 SLAIN2 RPSA USP11 NMT1 SCAMP3 HNRNPR RPL15 CD99 ANXA1 ADISSP TMED5 SCAF4 FAM50A DMKN PPHLN1 SMARCA5 RTN1 PSME1 GRPEL1 DDX17 USO1 RCC2 CCDC93 SRPRA POR U2AF1 HCFC2 PTMA YWHAZ GTF3C5 MYH10 MYH14 RPS28 ATP1A1 SND1 FASN CYRIB RBBP4 NAA40 CYCS NUP107 PGRMC1 CIAO1 RNPS1 HMGA2 STK38L PPP1CA SSRP1 BAZ1A COPB1 CCNK STK38 PRKAR2A MARCKSL1 MSH6 RPRD2 PSMB4 EEF1G COX5A DYNLT1 STOML2 UBA1 ACLY ATP5F1A RPS6 RPN1 RPL11 H2BC12L SRRM1 DSC2 PHF6 MPST MYCBP ATXN10 THRAP3 CYB5B GTF2F2 JAK1 EXOSC10 DCD NOP14 POLD3 FKBP8 RFC2 MDK CSTA HCCS NUP98 TMA16 RFC4 TPM3 DENR ARHGAP21 PSMD9 NCAPH2 TAB1 RBFA CLASP1 ACTG1 PRDX1 NUDC KRT6C CCT2 KRT78 OGT CALU KRT33A H4C1 SSB PUM1 RPS27 EEF1D H3C15 YBX3 AKAP12 ATXN2L GTPBP4 RPL27 XIRP2 RPS5 NUFIP2 CTNNB1 WASHC4 CHAF1A CCDC59 SATB2 STRAP TMEM109 MAGED2 RPL10A RPRD1A ATP5PF PTPN1 CAPRIN1 GPHN FRG1 STUB1 NDUFS3 IQGAP2 DNAJB1 SEC13 RABL6 MAP4 NUP133 COPS2 EIF4G1 SNRPB2 SNRNP200 CAD CPSF2 TOP2B NAP1L1 ZNF280C WDR77 FAM204A FHL1 NCAPG MDH2 CYP51A1 LRRC59 GALK1 PPFIA1 RPS17 SMC2 TPX2 SRP54 ZNF512 CBX5 MRPL40 MYL6 FEN1 CLGN RPL23 RPS14 ZYX TMEM41B UBXN4 PTGES3 MRPL12 H1-0 KRT16 CKAP5 U2AF2 LAMTOR1 RPL21 RPL3 PELO MAT2A HYCC1 ACSL3 DLD TPD52L2 RBM3 LIAT1 NSUN2 MAP7D3 ABCF1 PSMC4 CMAS THOC2 GCN1 CWC25 FLNA HMGN4 SLC25A11 FSIP2 VAPB RPL23A DSC1 PPP2R2A RPS7 COX17 IVNS1ABP IPO8 TFIP11 AP3B1 PRPF38B RAD21 ADRM1 MTHFD1L RPL31 PABPN1 NPM1 CCT8 LUC7L2 RAB8A RPL37A RPL19 EML4 PSMC1 OTX1 VIM DCAF7 BYSL PFDN2 COXFA4 ATP5F1B MRPS23 TJP2 PSME3 HRNR PABPC4 GLOD4 PSMD7 CKAP2 PLAA XPOT HSPA6 VPS28 EXOC1 KRT8 RPS13 ATP5F1C P4HA1 RPL13 DDX5 POLE3 PSMB7 SRP14 C1QBP RNF20 SMC1A NTPCR PTRH2 MGA MTHFD1 PAICS FN3KRP TBC1D15 PSMB2 DIAPH1 KTN1 PPIB RBBP6 RACK1 HNRNPH1 RPL27A PLPPR3 ALB CST6 TPT1 DCAF1 TTC7B TRIM28 COPE CIAO2B SRP19 WDR33 MCM3 IGF2R NOP58 ENAH PSMA2 PRRC2C MRPL48 SF3B2 KLC1 PRPF38A CPD PSMD6 NUP153 IPO7 SPNS1 DDB1 SAP30BP BMS1 RPS3A RPS19 PARP2 ZRANB2 PI4KA PRPF3 NCAPD2 NOL10 ILF2 STIP1 PSMA4

Column: 41467_2023_43724_MOESM4_ESM.xlsx-Venn_Diagrams-DIDO3_vs_PHF3
Caption: and PHF3 by co-immunoprecipitation (co-IP) followed by mass spectrometry (Fig. 2 and Supplementary Data **1**)  Supplementary Data 1
Genes (71): GNAS CBX1 SUPT4H1 KPNA3 CSNK2B POLR2G RPL34 H2BC11 HCFC1 ZNF512 BANF1 HDGFL2 RPL8 VAT1 MACROH2A1 C1QBP H3C15 PARP2 HMGA2 HAT1 HSPA9 CUL2 POLR2L H2AC14 CSNK2A2 RPN2 NAP1L1 HSPA4 HCFC2 LSM14B RPL30 KPNA4 DEK CSNK2A1 POLR2H HP1BP3 KPNA1 H2AC6 HIRIP3 ZNF706 H2BC12 CBX5 H2AX CHCHD2 RPL28 H2AZ2 PPP2R2A PSIP1 PARP1 APOBEC3C CDK11B RTRAF GRPEL1 ZNF280C YBX1 RBBP7 HSPA4L RBBP4 MACROH2A2 PPP2R1A ZNF579 H4C1 PPP2CA CHCHD4 SNRPE HSPA5 XRCC1 WDR82 GRN POLR2J3 HSPH1

Column: 41467_2023_43724_MOESM4_ESM.xlsx-Venn_Diagrams-Unnamed_1
Caption: and PHF3 by co-immunoprecipitation (co-IP) followed by mass spectrometry (Fig. 2 and Supplementary Data **1**)  Supplementary Data 1
Genes (28): KHDRBS1 CDC73 HNRNPM RBM15 POLR2J DDX1 PAF1 RBMX SSRP1 SUPT16H HDGFL2 SON RPRD1B RBM8A AKAP8 DDX3X FMR1 ZNF326 DIDO1 SKIC8 SCAF11 HNRNPDL DDX17 LEO1 DDX5 SAFB SCAF1 MATR3

Column: 41467_2023_43724_MOESM4_ESM.xlsx-Venn_Diagrams-Unnamed_2
Caption: and PHF3 by co-immunoprecipitation (co-IP) followed by mass spectrometry (Fig. 2 and Supplementary Data **1**)  Supplementary Data 1
Genes (12): POLR2A POLR2D POLR2I SUPT6H SUPT5H POLR2C IWS1 POLR2E POLR2B RPRD1A RPRD2 CTR9

Column: 41467_2023_43724_MOESM4_ESM.xlsx-Venn_Diagrams-DIDO3_vs_DIDO3_N
Caption: and PHF3 by co-immunoprecipitation (co-IP) followed by mass spectrometry (Fig. 2 and Supplementary Data **1**)  Supplementary Data 1
Genes (48): C1QBP HMGA2 H3C15 CHCHD2 CDK11B H2AC6 H2AZ2 CSNK2B PSIP1 PPP2CA VAT1 H4C1 ZNF579 PARP1 HIRIP3 BANF1 RBBP4 CSNK2A1 CUL2 H2BC11 XRCC1 RPL28 CBX5 RPL34 ZNF512 MACROH2A2 NAP1L1 MACROH2A1 RPL8 HAT1 CSNK2A2 H2AX ZNF280C H2BC12 H2AC14 CBX1 HP1BP3 PARP2 APOBEC3C SNRPE LSM14B HDGFL2 RBBP7 RTRAF DEK PPP2R2A YBX1 RPL30

Column: 41467_2023_43724_MOESM4_ESM.xlsx-Venn_Diagrams-Unnamed_4
Caption: and PHF3 by co-immunoprecipitation (co-IP) followed by mass spectrometry (Fig. 2 and Supplementary Data **1**)  Supplementary Data 1
Genes (20): HSPA8 FAM204A TOX4 CDC73 LRRC59 RPRD1B LEO1 PPP1R10 CACYBP PAF1 PDS5A PHF3 GNB1 SKIC8 CCDC47 SET PPP1CA PPM1G ZNF768 HSPA1B

Column: 41467_2023_43724_MOESM4_ESM.xlsx-Venn_Diagrams-Unnamed_5
Caption: and PHF3 by co-immunoprecipitation (co-IP) followed by mass spectrometry (Fig. 2 and Supplementary Data **1**)  Supplementary Data 1
Genes (35): POLR2A POLR2G SUPT4H1 SUPT6H CTR9 POLR2D POLR2B RPN2 POLR2J3 HSPH1 WDR82 GNAS RPRD2 POLR2H KPNA3 POLR2I HSPA5 KPNA1 RPRD1A IWS1 ZNF706 GRPEL1 PPP2R1A GRN HCFC2 POLR2C POLR2E CHCHD4 HSPA4L SUPT5H KPNA4 HSPA9 HCFC1 HSPA4 POLR2L

Column: 41467_2023_43724_MOESM4_ESM.xlsx-Venn_Diagrams-DIDO3_vs_DIDO3_dSPOC
Caption: and PHF3 by co-immunoprecipitation (co-IP) followed by mass spectrometry (Fig. 2 and Supplementary Data **1**)  Supplementary Data 1
Genes (29): POLR2L CDK11B CTR9 POLR2D HCFC1 CBX1 POLR2I RPN2 SNRPE GRPEL1 POLR2C POLR2B VAT1 RPRD1A SUPT6H SUPT5H POLR2A RPL8 XRCC1 POLR2E SUPT4H1 POLR2H RPRD2 POLR2J3 LSM14B RTRAF WDR82 POLR2G RPL30

Column: 41467_2023_43724_MOESM4_ESM.xlsx-Venn_Diagrams-Unnamed_8
Caption: and PHF3 by co-immunoprecipitation (co-IP) followed by mass spectrometry (Fig. 2 and Supplementary Data **1**)  Supplementary Data 1
Genes (54): H4C1 H2AC14 ZNF280C ZNF706 CBX5 CHCHD2 HMGA2 DEK PSIP1 PPP2CA HSPA5 IWS1 KPNA1 ZNF579 CSNK2B C1QBP GNAS HDGFL2 RBBP7 CHCHD4 PARP2 CUL2 PARP1 H2AZ2 NAP1L1 MACROH2A2 HSPA9 YBX1 ZNF512 KPNA3 H2BC11 H2BC12 H2AC6 RPL34 HP1BP3 CSNK2A1 APOBEC3C GRN HSPA4L RPL28 MACROH2A1 BANF1 KPNA4 CSNK2A2 H2AX HAT1 H3C15 PPP2R2A PPP2R1A HSPA4 RBBP4 HIRIP3 HCFC2 HSPH1

Column: 41467_2023_43724_MOESM4_ESM.xlsx-Venn_Diagrams-DIDO3_vs_DIDO2
Caption: and PHF3 by co-immunoprecipitation (co-IP) followed by mass spectrometry (Fig. 2 and Supplementary Data **1**)  Supplementary Data 1
Genes (28): SUPT4H1 CUL2 SUPT6H HDGFL2 POLR2E POLR2B SUPT5H POLR2I HCFC2 CBX1 POLR2J3 POLR2G HMGA2 RTRAF POLR2H HIRIP3 HSPH1 CTR9 GRPEL1 POLR2C POLR2A RPRD1A POLR2L WDR82 POLR2D RPRD2 IWS1 RBBP4

Column: 41467_2023_43724_MOESM4_ESM.xlsx-Venn_Diagrams-Unnamed_10
Caption: and PHF3 by co-immunoprecipitation (co-IP) followed by mass spectrometry (Fig. 2 and Supplementary Data **1**)  Supplementary Data 1
Genes (26): RPS27A BAZ1B RPL21 RPL32 RPLP1 RPL3 BAG2 RPL14 RPL10A HSPA1B RPL15 RPLP0 NOP58 RPL13 RPL5 RPL7A RPL13A RPL18A XPOT RPL4 RPL7 RPL18 RPLP2 RPL6 RPL35A PDS5A

Column: 41467_2023_43724_MOESM4_ESM.xlsx-Venn_Diagrams-Unnamed_11
Caption: and PHF3 by co-immunoprecipitation (co-IP) followed by mass spectrometry (Fig. 2 and Supplementary Data **1**)  Supplementary Data 1
Genes (55): ZNF280C VAT1 GNAS CSNK2B RBBP7 C1QBP H2AC14 CHCHD2 PPP2R2A CSNK2A2 H2BC11 LSM14B SNRPE ZNF706 KPNA3 RPL34 RPL28 PARP1 CSNK2A1 HP1BP3 H3C15 CHCHD4 HSPA4 ZNF512 PPP2CA MACROH2A2 HAT1 H2AX RPL30 RPL8 YBX1 KPNA1 H2AZ2 H4C1 PARP2 HCFC1 GRN HSPA5 BANF1 H2BC12 ZNF579 DEK CDK11B CBX5 RPN2 HSPA9 MACROH2A1 PPP2R1A HSPA4L APOBEC3C H2AC6 KPNA4 XRCC1 PSIP1 NAP1L1

Column: 41467_2023_43724_MOESM4_ESM.xlsx-Venn_Diagrams-DIDO3_vs_DIDO1
Caption: and PHF3 by co-immunoprecipitation (co-IP) followed by mass spectrometry (Fig. 2 and Supplementary Data **1**)  Supplementary Data 1
Genes (28): RPN2 WDR82 POLR2L POLR2A RTRAF VAT1 SUPT4H1 SNRPE POLR2G SUPT5H RPRD2 POLR2J3 LSM14B XRCC1 POLR2D IWS1 GNAS POLR2E SUPT6H POLR2B CTR9 RPRD1A RPL30 RPL8 POLR2I POLR2H POLR2C RPL34

Column: 41467_2023_43724_MOESM4_ESM.xlsx-Venn_Diagrams-Unnamed_13
Caption: and PHF3 by co-immunoprecipitation (co-IP) followed by mass spectrometry (Fig. 2 and Supplementary Data **1**)  Supplementary Data 1
Genes (12): PDS5A SUPT16H POLB H2BC26 AIFM1 YBX3 C5orf24 SRPK1 NOP58 CBX3 CMAS SSRP1

Column: 41467_2023_43724_MOESM4_ESM.xlsx-Venn_Diagrams-Unnamed_14
Caption: and PHF3 by co-immunoprecipitation (co-IP) followed by mass spectrometry (Fig. 2 and Supplementary Data **1**)  Supplementary Data 1
Genes (55): H2AC14 CSNK2B H2AX HIRIP3 HSPH1 RPL28 APOBEC3C MACROH2A2 H2AC6 CBX1 CUL2 RBBP4 HAT1 BANF1 HSPA4L PARP1 HP1BP3 H2AZ2 PPP2CA H3C15 H4C1 NAP1L1 HCFC1 H2BC12 HSPA5 CHCHD2 CHCHD4 MACROH2A1 GRN HMGA2 PSIP1 GRPEL1 KPNA3 ZNF280C PARP2 HDGFL2 HSPA4 PPP2R2A CSNK2A1 KPNA1 HCFC2 HSPA9 CSNK2A2 H2BC11 CDK11B YBX1 ZNF512 PPP2R1A C1QBP CBX5 KPNA4 DEK ZNF706 ZNF579 RBBP7

Column: 41467_2023_43724_MOESM4_ESM.xlsx-Venn_Diagrams-DIDO2_vs_DIDO2_N
Caption: and PHF3 by co-immunoprecipitation (co-IP) followed by mass spectrometry (Fig. 2 and Supplementary Data **1**)  Supplementary Data 1
Genes (56): H2AZ2 MACROH2A2 KPNA1 PPP2CA PARP1 PPP2R1A H2AC14 RPL13A HSPA4 PARP2 CBX5 CSNK2A1 PSIP1 GRN PPP2R2A RPS27A ZNF280C RPL13 BANF1 BAZ1B HAT1 ZNF706 ZNF512 RPL28 RPN2 RPL18A ZNF579 NOP58 YBX1 RPL5 RPL21 H2BC11 MACROH2A1 XPOT APOBEC3C H2BC12 H2AC6 NAP1L1 HP1BP3 H2AX CDK11B CSNK2B LSM14B CSNK2A2 RBBP7 RPL3 VAT1 SNRPE H4C1 DEK H3C15 CHCHD2 RPLP1 C1QBP HSPA4L RPL32

Column: 41467_2023_43724_MOESM4_ESM.xlsx-Venn_Diagrams-Unnamed_16
Caption: and PHF3 by co-immunoprecipitation (co-IP) followed by mass spectrometry (Fig. 2 and Supplementary Data **1**)  Supplementary Data 1
Genes (12): ZNF768 TUBA1B SGTA SF3B6 FAM204A HCFC2 DNAJA3 HSPA8 MRPS7 APMAP GNB1 HNRNPDL

Column: 41467_2023_43724_MOESM4_ESM.xlsx-Venn_Diagrams-Unnamed_17
Caption: and PHF3 by co-immunoprecipitation (co-IP) followed by mass spectrometry (Fig. 2 and Supplementary Data **1**)  Supplementary Data 1
Genes (25): RPL6 RPL7A RPL18 KPNA4 RPL34 BAG2 PDS5A RPL10A RPL15 RPL4 HSPA5 CHCHD4 HSPA9 KPNA3 HCFC1 RPL35A RPL8 RPLP2 XRCC1 RPL30 GNAS HSPA1B RPL14 RPLP0 RPL7

Column: 41467_2023_43724_MOESM4_ESM.xlsx-Venn_Diagrams-DIDO2_vs_DIDO1
Caption: and PHF3 by co-immunoprecipitation (co-IP) followed by mass spectrometry (Fig. 2 and Supplementary Data **1**)  Supplementary Data 1
Genes (33): RPL5 RPN2 RPL21 XRCC1 RPLP0 GNAS RPL32 RPL18A RPL13A BAZ1B RPL8 RPL3 RPL7A XPOT RPL18 RPL14 VAT1 LSM14B RPLP2 RPS27A RPL35A RPL10A BAG2 RPL7 RPL15 RPL13 HSPA1B RPL34 RPL4 RPLP1 RPL6 RPL30 SNRPE

Column: 41467_2023_43724_MOESM4_ESM.xlsx-Venn_Diagrams-Unnamed_19
Caption: and PHF3 by co-immunoprecipitation (co-IP) followed by mass spectrometry (Fig. 2 and Supplementary Data **1**)  Supplementary Data 1
Genes (19): CBX3 CUL2 SUPT16H YBX3 H2BC26 HIRIP3 HDGFL2 HCFC2 SSRP1 POLB GRPEL1 AIFM1 C5orf24 HSPH1 HMGA2 SRPK1 RBBP4 CMAS CBX1

Column: 41467_2023_43724_MOESM4_ESM.xlsx-Venn_Diagrams-Unnamed_20
Caption: and PHF3 by co-immunoprecipitation (co-IP) followed by mass spectrometry (Fig. 2 and Supplementary Data **1**)  Supplementary Data 1
Genes (48): CHCHD4 YBX1 PPP2CA H2AC6 PARP1 KPNA4 APOBEC3C HSPA9 H2AX BANF1 NOP58 HP1BP3 CBX5 PARP2 PPP2R2A MACROH2A1 KPNA3 CSNK2B RBBP7 H2BC12 CSNK2A1 HSPA4 PDS5A HAT1 C1QBP H2AZ2 ZNF512 MACROH2A2 HCFC1 CDK11B NAP1L1 HSPA4L H4C1 ZNF280C ZNF579 ZNF706 H3C15 KPNA1 HSPA5 PPP2R1A H2BC11 CHCHD2 DEK PSIP1 CSNK2A2 GRN RPL28 H2AC14

Column: 41467_2023_43724_MOESM4_ESM.xlsx-Venn_Diagrams-DIDO1_vs_DIDO1_N
Caption: and PHF3 by co-immunoprecipitation (co-IP) followed by mass spectrometry (Fig. 2 and Supplementary Data **1**)  Supplementary Data 1
Genes (54): CSNK2B H2AX RBBP7 H4C1 PPP2R2A RPL28 KPNA3 CHCHD2 C1QBP NAP1L1 C5orf24 YBX1 HMGA2 PPP2CA H2AC6 CMAS H2BC11 ZNF280C KPNA4 CBX5 AIFM1 PSIP1 POLB H2BC12 SRPK1 PARP1 HIRIP3 ZNF579 HDGFL2 MACROH2A2 H3C15 MACROH2A1 RBBP4 HP1BP3 HAT1 YBX3 SUPT16H PPP2R1A BANF1 CUL2 CDK11B ZNF512 PARP2 DEK CSNK2A1 SSRP1 H2AC14 APOBEC3C H2BC26 KPNA1 H2AZ2 CSNK2A2 CBX3 CBX1

Column: 41467_2023_43724_MOESM4_ESM.xlsx-Venn_Diagrams-Unnamed_22
Caption: and PHF3 by co-immunoprecipitation (co-IP) followed by mass spectrometry (Fig. 2 and Supplementary Data **1**)  Supplementary Data 1
Genes (11): PRDX4 VAT1 STEEP1 GNAS HSPA1B USP11 OGT ZNF784 TCEAL1 ZNF768 HSPA8

Column: 41467_2023_43724_MOESM4_ESM.xlsx-Venn_Diagrams-Unnamed_23
Caption: and PHF3 by co-immunoprecipitation (co-IP) followed by mass spectrometry (Fig. 2 and Supplementary Data **1**)  Supplementary Data 1
Genes (13): NOP58 GRN HCFC1 HSPA5 HSPA9 HCFC2 GRPEL1 HSPH1 HSPA4L HSPA4 PDS5A CHCHD4 ZNF706
